Paper: PMC8987575
Gene lists read by software from the paper's tables and supplementary files (Rummagene). Names were converted to human gene symbols, whatever the organism studied; row order is not kept.

Column: DataSheet1.docx-2-Gene_Symbol
Caption: Click here for additional data file
Genes (44): ACHE, ADCY2, ADRA1B, ADRA1D, ADRA2A, ADRA2B, ADRA2C, ADRB2, AHSA1, AKR1B1, APBA3, AR, BCL2, BCL2L1, BIRC5, CA2, CALCR, CASP3, CASP7, CASP9, CCNA2, CD40LG, CDK2, CDK4, CDKN1A, CYP1A1, CYP1A2, CYP3A4, DPP4, DRD2, DRD5, F7, HTR1A, HTR1B, HTR2A, HTR2C, HTR3A, LACTBL1, MMP2, OPRD1, PCP4, PDE3A, TP53, XIAP

Column: DataSheet1.docx-2-Gene_Symbol_1
Caption: Click here for additional data file
Genes (44): CCNB1, CCND1, CHRM1, CHRM2, CHRM3, CHRM4, CHRM5, DRD1, ECE1, EDN1, EDNRA, EGFR, ESR1, ESR2, FASN, GABRA1, GABRE, GABRG3, GSK3B, GSTP1, HMOX1, HSP90AA1, ICAM1, IFNG, IL10, IL2, IL4, IL6, INSR, ITGB3, MAPK1, MAPK14, MCL1, MDM2, MET, MMP1, MMP9, NR3C1, NR3C2, NUF2, OPRM1, TOP1, TOP2A, TOP2B

Column: DataSheet1.docx-2-Gene_Symbol_2
Caption: Click here for additional data file
Genes (44): AKT1, CHEK1, CHRNA2, CHRNA7, ERBB2, FOS, GABRA2, GABRA3, GABRA5, GABRA6, JUN, KCNH2, KCNMA1, MYC, NCOA1, NCOA2, NFKBIA, NOS2, NOS3, NPM1, NR1I2, PARP4, PCNA, PGR, PIK3CG, PIM1, PPARG, PRSS1, PTGES, PTGS1, PTGS2, RB1, RELA, RXRA, SCN5A, SERPIND1, SLC2A4, SLC6A2, SLC6A3, SLC6A4, STAT3, TYR, VEGFA, XDH

Column: DataSheet1.docx-3-Target_genes
Caption: Click here for additional data file
Genes (41): BCL2, CALCR, CCNA2, CCNB1, CDK2, CDKN1A, CHEK1, CHRM1, CHRM3, CHRNA7, CYP1A1, DRD5, EDN1, EGFR, ERBB2, F7, GABRA5, GSK3B, GSTP1, HTR1A, HTR2C, HTR3A, IL10, KCNMA1, MAPK14, MDM2, MET, MMP1, MMP2, MYC, NCOA1, NFKBIA, NOS2, PARP4, PGR, RXRA, SLC6A2, TYR, VEGFA, XDH, XIAP

Column: DataSheet1.docx-3-Target_genes_1
Caption: Click here for additional data file
Genes (41): ACHE, ADRA1D, ADRA2A, AKT1, AR, BIRC5, CASP3, CASP7, CCND1, CD40LG, CDK4, CHRNA2, CYP1A2, CYP3A4, ECE1, EDNRA, ESR1, FOS, GABRA2, GABRA3, GABRA6, GABRG3, IFNG, IL6, INSR, JUN, MCL1, NOS3, NPM1, NR1I2, OPRD1, PDE3A, PIK3CG, PRSS1, PTGES, PTGS2, RELA, SERPIND1, SLC2A4, STAT3, TOP2A

Column: DataSheet1.docx-3-Target_genes_2
Caption: Click here for additional data file
Genes (40): ADRA1B, ADRA2B, ADRA2C, ADRB2, AKR1B1, BCL2L1, CA2, CASP9, CHRM2, DPP4, DRD1, DRD2, ESR2, FASN, GABRA1, HMOX1, HSP90AA1, HTR1B, HTR2A, ICAM1, IL2, IL4, ITGB3, KCNH2, MAPK1, MMP9, NCOA2, NR3C1, NR3C2, OPRM1, PCNA, PIM1, PPARG, PTGS1, RB1, SCN5A, SLC6A3, SLC6A4, TOP1, TP53
